Paper: PMC10998556
Source: Rummagene, which extracts columns of genes from supplementary tables. Genes are given as human symbols even where the study used another organism, and not in the table's order.

Column: pnas.202321615.nxml-Table_1-O-methylated_position
Genes (5): C3, C5, C6, C7, NDP
